Paper: PMC11911340
Source: Rummagene, which extracts columns of genes from supplementary tables. Genes are given as human symbols even where the study used another organism, and not in the table's order.

Column: fgene-16-1471037.nxml-TABLE_1-Target
Genes (11): ARHGEF3, BLOC1S2, AURKA, CHKA, PAFAH1B3, ARHGAP24, APEX2, DDX19B, ADD2, KLC4, DOCK2

Column: Table2.xls-unique_DTIpairs-Protein_ID
Genes (41): ARHGAP24, CHKA, TTK, FBN2, NECAP1, NFS1, BLOC1S2, HMMR, KCTD18, DNAJC6, DDX19B, ZMYM6, ADD2, HOXB7, ORC3, NR4A3, TSPAN31, MRPS2, KIF5C, TMTC4, GFOD1, BLM, WDR62, GRPEL2, SEC61B, APEX2, NOP16, DOCK2, ORC6, PFKFB4, FDPS, PAFAH1B3, FCGR3A, MAD2L1, KIF2C, FOXM1, TMEM132A, ARHGEF3, KLC4, E2F1, AURKA
